Paper: PMC8850365
Source: Rummagene, which extracts columns of genes from supplementary tables. Genes are given as human symbols even where the study used another organism, and not in the table's order.

Column: fendo-12-830691.nxml--Gene_names
Caption: oocytes, including 10 upregulated proteins (>1.50-fold, P<0.05) and 21 downregulated proteins (<0.67-fold, P<0.05) ( **Table 1**)  Differentially expressed proteins and their expression levels quantified by iTRAQ-2DLC-MS/MSDEFA3CTBSACPPLPLMMP2CHD1TNFAIP6IGF2AREGGPX3H4C1PPBPHBA1HBBIGHMAPOBGAPDHABCA6CD5LC1QAPPIAA2MCROCCC4BPAC1RACTBC1QBFGAC1SFGBIGHV3-64D
Genes (29): A2M, ABCA6, ACP3, ACTB, APOB, AREG, C1QA, C1QB, C1R, C1S, C4BPA, CD5L, CHD1, CROCC, CTBS, DEFA3, FGA, FGB, GAPDH, GPX3, H4C1, HBA1, HBB, IGF2, LPL, MMP2, PPBP, PPIA, TNFAIP6
